Paper: PMC7903422
Source: Rummagene, which extracts columns of genes from supplementary tables. Genes are given as human symbols even where the study used another organism, and not in the table's order.

Column: etm-21-04-09777.nxml--Gene
Caption: 30 sec, 45 cycles. The indicated annealing temperature and primer sequences are listed in **Table II**  Sequences of PCR primers and The indicated annealing temperatureLILRA1LILRA2LILRA3LILRA4LILRA5LILRA6GAPDH
Genes (7): LILRA2 LILRA4 LILRA1 GAPDH LILRA3 LILRA6 LILRA5
